Paper: PMC3809975
Gene lists read by software from the paper's tables and supplementary files (Rummagene). Names were converted to human gene symbols, whatever the organism studied; row order is not kept.

Column: 613529.f1.docx-3-Protein_rankedby_CA_in
Caption: Supplemental Information includes Supplemental Methods, Brief descriptions and rationales of the framework, Discussion on COPD data sets used in the current study, Supplemental Figures, Supplemental Tables, and References  Click here for additional data file
Genes (6): APOA4 APOC3 COMP ERVMER34-1 LUM PRDX2
